Paper: PMC10968281
Source: Rummagene, which extracts columns of genes from supplementary tables. Genes are given as human symbols even where the study used another organism, and not in the table's order.

Column: biomolecules-14-00249.nxml-Table_2-Enzyme_Commission_EC_Number
Genes (8): CYP51A1 DHCR24 DHCR7 EBP HSD17B7 MSMO1 NSDHL SC5D
